Paper: PMC10864604
Gene lists read by software from the paper's tables and supplementary files (Rummagene). Names were converted to human gene symbols, whatever the organism studied; row order is not kept.

Column: Table_3.pdf-0-WTA_Whole_Transcriptome
Genes (11): HMGB2, SRGN, NKG7, LY86, IL7R, MS4A1, HLA-B, CD8A, GNLY, CD1C, CD3E

Column: Table_5.xlsx-Healthy_vs_Infected_signi-Supplementary_Table_S5A_Significance_value_of_WTA_expression_between_Healthy_and_Infected_group; Table_5.xlsx-Healthy_vs_Recovered_signi-Supplementary_Table_S5B_Significance_value_of_WTA_expression_between_Healthy_and_Recovered_group; Table_5.xlsx-Infected_vs_Recovered_signi-Supplementary_Table_S5C_Significance_value_of_WTA_expression_between_Infected_and_Recovered_group; Table_7.xlsx-Cumulative_data_arranged-Supplementary_Table_S7_WTA_and_AbSeq_Expression_Profile; Table_7.xlsx-Cumulative_data_arranged-Unnamed_5
Genes (38): PDCD1, CD5, KLRB1, CCR5, CD3E, CXCR5, FCGR3A, CD40LG, CD14, CD74, ENTPD1, IL7R, CD38, FAS, CD7, CR2, CD4, CD19, CD69, IL2RA, CXCR4, NCOR2, CD40, ITGA4, NCAM1, CD8A, CTLA4, HAVCR2, PTPRC, LAG3, PTGDR2, CCR4, CXCR3, SELL, CD27, CCR7, TNFRSF18, CD28

Column: Table_6.xlsx-Healthy_vs__Infected_Significan-Unnamed_0; Table_6.xlsx-Healthy_vs_Recovered_significan-Supplementary_Table_S6B_Significance_value_of_AbSeq_expression_between_Healthy_and_Recovered_group; Table_6.xlsx-Infected_vs_recovered_significa-Supplementary_Table_S6C_Significance_value_of_AbSeq_expression_between_Infected_and_Recovered_group
Genes (36): ENTPD1, FCGR3A, TNFRSF18, CD40LG, CD19, CD74, PDCD1, CXCR4, CR2, CD7, FAS, CD38, PTPRC, CD27, CCR4, CD8A, CD5, CD28, CD3E, NCAM1, IL7R, CTLA4, PTGDR2, CD4, CXCR5, CD69, LAG3, ITGA4, CCR7, IL2RA, CD40, CD14, KLRB1, CXCR3, CCR5, SELL
